Paper: PMC3483246
Source: Rummagene, which extracts columns of genes from supplementary tables. Genes are given as human symbols even where the study used another organism, and not in the table's order.

Column: 1471-2350-13-53.nxml--Unnamed_3
Caption: ZNF365, about 90kb away from rs10995190. rs10995190 has been associated with both breast cancer [**2**]  Association with breast size for SNPs previously associated with breast cancerGeneESR1PTHLHZNF365TOX3LSP121q21MAP3K15p12RAD51L1FGFR28q24.2117q23.2STXBP4ANKRD16ZMIZ112q24CASP8MYEOVCDKN2A3p242q351p11.2
Genes (14): ANKRD16, CASP8, CDKN2A, ESR1, FGFR2, LSP1, MAP3K1, MYEOV, PTHLH, RAD51B, STXBP4, TOX3, ZMIZ1, ZNF365
